Paper: PMC12069458
Source: Rummagene, which extracts columns of genes from supplementary tables. Genes are given as human symbols even where the study used another organism, and not in the table's order.

Column: DataSheet2.xlsx-Table_S2-Unnamed_1
Genes (13): CTDP1, TBC1D14, UBR2, PARP12, SLFN12L, ZNFX1, SLC38A1, PTCD3, ATP11B, SMCHD1, ZNF91, CDC42SE2, CARD6
